Paper: PMC11561785
Gene lists read by software from the paper's tables and supplementary files (Rummagene). Names were converted to human gene symbols, whatever the organism studied; row order is not kept.

Column: FSN3-12-6206.nxml-TABLE_3-Genetics
Genes (39): ABL1, ACE, AGTR1, AGTR2, AKT1, ANPEP, APP, CCND1, CDK2, CDK4, CTSB, CXCR4, DPP4, F2, FOS, FURIN, GRB2, HDAC1, HSP90AA1, ICAM1, ITGA2B, JUN, LCK, MAPK1, MME, MMP1, MMP2, MMP9, NR3C1, OPRM1, PLG, PPARA, PPARG, PTGS2, PTPRC, REN, SIRT1, SRC, STAT3
